Paper: PMC4791805
Gene lists read by software from the paper's tables and supplementary files (Rummagene). Names were converted to human gene symbols, whatever the organism studied; row order is not kept.

Column: 40425_2016_Article_118.nxml--Receptor_family
Caption: be released by IL-2 in response to activation (such as soluble IL-2 receptor-alpha; Table **5**)  Important human cytokine and chemokine receptors in cancer immunotherapyCD121aCD25CD122/CD132CD127CD117CD192CD195CD197CD128CD183CD184
Genes (7): CCR2 CCR5 CCR7 CX3CR1 CXCR1 CXCR3 CXCR4

Column: 40425_2016_Article_118.nxml--Cluster_of_Designation
Genes (8): CCR2 CCR5 CCR7 CXCR1 CXCR3 CXCR4 IL7R KIT
